Paper: PMC5880260 (part 1 of 4)
Source: Rummagene, which extracts columns of genes from supplementary tables. Genes are given as human symbols even where the study used another organism, and not in the table's order.

Column: supp_mcs.a002386_Supplemental_Tables.xlsx-Table_S1A-Unnamed_2
Caption: Supplemental Material
Genes (34): ALOX15, CEP170, COL5A1, CPM, E2F7, ERMAP, GRIP1, HCN1, HELB, INTS3, KIF20A, KMT2C, MCU, MED13L, NAMPT, NAV3, NBPF1, NUP107, OPRK1, OS9, PLXND1, PRORP, PSPC1, PTPRR, RAI1, RASSF3, RET, RP1L1, TRMT44, TSFM, TSNARE1, TTC34, VAMP4, XAF1

Column: supp_mcs.a002386_Supplemental_Tables.xlsx-Table_S2-Unnamed_4
Caption: Supplemental Material
Genes (11): BCLAF1, BTG1, CDK4, DDIT3, HMGA2, MAP3K5, MAP7, MDM2, NAV3, PTPRB, YEATS4

Column: supp_mcs.a002386_Supplemental_Tables.xlsx-Table_S3B-Unnamed_1
Caption: Supplemental Material
Genes (6): AGAP2, CDK4, CYP27B1, MARCHF9, OS9, TSPAN31

Column: supp_mcs.a002386_Supplemental_Tables.xlsx-Table_S3B-Unnamed_14
Caption: Supplemental Material
Genes (6): ACKR5, HSD17B6, RDH16, SDR9C7, TAC3, ZBTB39

Column: supp_mcs.a002386_Supplemental_Tables.xlsx-Table_S3B-Unnamed_26
Caption: Supplemental Material
Genes (8): ATXN7L3B, CAPS2, GLIPR1, GLIPR1L1, GLIPR1L2, KCNC2, KRR1, TRHDE

Column: supp_mcs.a002386_Supplemental_Tables.xlsx-Table_S3B-Unnamed_28
Caption: Supplemental Material
Genes (11): NEUROD4, OR10A7, OR6C1, OR6C2, OR6C3, OR6C6, OR6C65, OR6C74, OR6C75, OR6C76, OR9K2

Column: supp_mcs.a002386_Supplemental_Tables.xlsx-Table_S3B-Unnamed_33
Caption: Supplemental Material
Genes (14): CHTOP, ILF2, NPR1, S100A1, S100A13, S100A14, S100A16, S100A2, S100A3, S100A4, S100A5, S100A6, S100A7, SNAPIN

Column: supp_mcs.a002386_Supplemental_Tables.xlsx-Table_S3B-Unnamed_36
Caption: Supplemental Material
Genes (7): CRADD, EEA1, MRPL42, NUDT4, NUDT4B, SOCS2, UBE2N

Column: supp_mcs.a002386_Supplemental_Tables.xlsx-Table_S3B-Unnamed_38
Caption: Supplemental Material
Genes (5): ANAPC7, ARPC3, ATP2A2, GPN3, IFT81

Column: supp_mcs.a002386_Supplemental_Tables.xlsx-Table_S3B-Unnamed_43
Caption: Supplemental Material
Genes (9): KRT6B, KRT6C, KRT75, KRT81, KRT82, KRT83, KRT84, KRT85, KRT86

Column: supp_mcs.a002386_Supplemental_Tables.xlsx-Table_S3B-Unnamed_44
Caption: Supplemental Material
Genes (11): CALHM4, CALHM5, CALHM6, COL10A1, DSE, FRK, HS3ST5, NT5DC1, TRAPPC3L, TSPYL1, TSPYL4

Column: supp_mcs.a002386_Supplemental_Tables.xlsx-Table_S3B-Unnamed_47
Caption: Supplemental Material
Genes (13): AK9, CD164, CDC40, DDO, FIG4, GPR6, METTL24, MICAL1, PPIL6, SLC22A16, SMPD2, WASF1, ZBTB24

Column: supp_mcs.a002386_Supplemental_Tables.xlsx-Table_S3B-Unnamed_49
Caption: Supplemental Material
Genes (11): AMIGO2, ENDOU, HDAC7, PCED1B, RAPGEF3, RPAP3, SLC38A1, SLC38A2, SLC38A4, SLC48A1, VDR

Column: supp_mcs.a002386_Supplemental_Tables.xlsx-Table_S3B-Unnamed_53
Caption: Supplemental Material
Genes (243): AADACL3, AADACL4, ACAP3, ACOT7, ACTL8, ACTRT2, AGMAT, AGRN, AGTRAP, AJAP1, AKR7A2, AKR7A3, AKR7L, ALDH4A1, ANGPTL7, ANKRD65, ARHGEF10L, ARHGEF16, ARHGEF19, ATAD3A, ATAD3B, ATAD3C, ATP13A2, AURKAIP1, B3GALT6, C1QTNF12, C1orf159, C1orf174, CA6, CALML6, CAMTA1, CAPZB, CASP9, CASZ1, CCDC27, CCNL2, CDK11A, CDK11B, CELA2A, CELA2B, CENPS-CORT, CEP104, CFAP107, CFAP74, CHD5, CIROZ, CLCN6, CLCNKA, CLCNKB, CLSTN1, CORT, CPLANE2, CPTP, CROCC, CTNNBIP1, CTRC, DDI2, DFFA, DFFB, DHRS3, DISP3, DNAJC11, DNAJC16, DRAXIN, DVL1, EFHD2, EMC1, ENO1, EPHA2, ERRFI1, ESPN, EXOSC10, FAAP20, FAM131C, FBLIM1, FBXO2, FBXO42, FBXO44, FBXO6, FHAD1, FNDC10, GABRD, GNB1, GPR153, GPR157, H6PD, HES2, HES3, HES4, HES5, HNRNPCL1, HSPB7, ICMT, IFFO2, IGSF21, INTS11, ISG15, KAZN, KCNAB2, KIAA2013, KIF1B, KLHDC7A, KLHL17, KLHL21, LRRC38, LRRC47, LZIC, MAD2L2, MASP2, MEGF6, MFAP2, MFN2, MIB2, MICOS10, MICOS10-NBL1, MIIP, MMEL1, MMP23B, MORN1, MRPL20, MRTO4, MTHFR, MTOR, MXRA8, NADK, NBL1, NBPF1, NECAP2, NMNAT1, NOC2L, NOL9, NPHP4, NPPA, NPPB, OR4F16, OR4F29, OR4F3, OR4F5, PADI1, PADI2, PADI3, PADI4, PADI6, PANK4, PARK7, PAX7, PDPN, PER3, PERM1, PEX10, PEX14, PGD, PHF13, PIK3CD, PLCH2, PLEKHG5, PLEKHM2, PLEKHN1, PLOD1, PRAMEF1, PRAMEF10, PRAMEF11, PRAMEF12, PRAMEF13, PRAMEF14, PRAMEF15, PRAMEF17, PRAMEF18, PRAMEF19, PRAMEF2, PRAMEF20, PRAMEF22, PRAMEF4, PRAMEF5, PRAMEF6, PRAMEF7, PRAMEF8, PRAMEF9, PRDM16, PRDM2, PRKCZ, PRXL2B, PUSL1, RBP7, RCC2, RER1, RERE, RNF207, RNF223, RPL22, SAMD11, SCNN1D, SDF4, SDHB, SKI, SLC25A33, SLC25A34, SLC2A5, SLC2A7, SLC35E2B, SLC45A1, SLC66A1, SPATA21, SPEN, SPSB1, SRARP, SRM, SSU72, SZRD1, TARDBP, TAS1R1, TAS1R2, TAS1R3, THAP3, TMEM201, TMEM240, TMEM278, TMEM51, TMEM52, TMEM82, TNFRSF14, TNFRSF18, TNFRSF1B, TNFRSF25, TNFRSF4, TNFRSF8, TNFRSF9, TP73, TPRG1L, TTC34, TTLL10, UBE2J2, UBE4B, UBIAD1, UBR4, UQCRHL, UTS2, VAMP3, VPS13D, VWA1, WRAP73, ZBTB17, ZBTB48

Column: supp_mcs.a002386_Supplemental_Tables.xlsx-Table_S3B-Unnamed_58
Caption: Supplemental Material
Genes (58): ADAMTS4, APOA2, ARHGAP30, ATF6, ATP1A2, ATP1A4, B4GALT3, C1orf226, CASQ1, CD244, CD48, CD84, CFAP126, COPA, DCAF8, DEDD, DUSP12, F11R, FCER1G, FCGR2A, FCGR2B, FCGR2C, FCGR3A, FCGR3B, FCRLA, FCRLB, HSPA6, ITLN1, ITLN2, KLHDC9, LY9, MPZ, NCSTN, NDUFS2, NECTIN4, NHLH1, NIT1, NOS1AP, NR1I3, OLFML2B, PCP4L1, PEA15, PEX19, PFDN2, PPOX, SDHC, SH2D1B, SLAMF1, SLAMF6, SLAMF7, SPATA46, TOMM40L, TSTD1, UFC1, UHMK1, USF1, USP21, VANGL2

Column: supp_mcs.a002386_Supplemental_Tables.xlsx-Table_S3B-Unnamed_59
Caption: Supplemental Material
Genes (13): CSAD, EIF4B, ESPL1, IGFBP6, ITGB7, MYG1, PFDN5, RARG, SLC61A1, SOAT2, SPRYD3, TNS2, ZNF740

Column: supp_mcs.a002386_Supplemental_Tables.xlsx-Table_S3B-Unnamed_63
Caption: Supplemental Material
Genes (14): BOD1L2, C18orf54, CCDC68, DCC, DYNAP, MBD2, ONECUT2, POLI, RAB27B, ST8SIA3, STARD6, TCF4, TXNL1, WDR7

Column: supp_mcs.a002386_Supplemental_Tables.xlsx-Table_S3B-Unnamed_69
Caption: Supplemental Material
Genes (75): AGPAT5, ANGPT2, ARHGEF10, BLK, C8orf74, CLDN23, CLN8, CSMD1, CTSB, DEFA1, DEFA1B, DEFA3, DEFA4, DEFA5, DEFA6, DEFB1, DEFB103A, DEFB103B, DEFB104A, DEFB104B, DEFB105A, DEFB105B, DEFB106A, DEFB106B, DEFB107A, DEFB107B, DEFB109B, DEFB130A, DEFB134, DEFB135, DEFB136, DEFB4A, DEFB4B, DLGAP2, ERI1, ERICH1, FAM167A, FAM86B1, FAM86B2, FAM90A10, FAM90A14, FAM90A18, FAM90A19, FAM90A7, FAM90A8, FAM90A9, FBXO25, FDFT1, GATA4, KBTBD11, LONRF1, MCPH1, MFHAS1, MSRA, MTMR9, MYOM2, NEIL2, OR4F21, PINX1, PPP1R3B, PRAG1, PRSS55, RP1L1, SLC35G5, SOX7, SPAG11A, SPAG11B, TDRP, TNKS, USP17L2, XKR5, XKR6, ZNF596, ZNF705D, ZNF705G

Column: supp_mcs.a002386_Supplemental_Tables.xlsx-Table_S3B-Unnamed_70
Caption: Supplemental Material
Genes (27): AP1M1, C19orf44, CALR3, CHERP, CIB3, CYP4F11, CYP4F12, CYP4F2, CYP4F22, CYP4F3, CYP4F8, EPS15L1, FAM32A, HSH2D, KLF2, MED26, NWD1, OR10H1, OR10H2, OR10H3, OR10H4, OR10H5, RAB8A, SLC35E1, SMIM7, TMEM38A, TPM4

Column: supp_mcs.a002386_Supplemental_Tables.xlsx-Table_S3B-Unnamed_72
Caption: Supplemental Material
Genes (24): ADGRB2, BSDC1, CCDC28B, COL16A1, DCDC2B, EIF3I, FAM167B, HDAC1, IQCC, KHDRBS1, KPNA6, LCK, MARCKSL1, PTP4A2, RBBP4, SPOCD1, SYNC, TMEM234, TMEM39B, TSLIG1, TSSK3, TXLNA, ZBTB8A, ZBTB8B

Column: supp_mcs.a002386_Supplemental_Tables.xlsx-Table_S3B-Unnamed_77
Caption: Supplemental Material
Genes (5): IGF1, NUP37, PARPBP, PMCH, WASHC3

Column: supp_mcs.a002386_Supplemental_Tables.xlsx-Table_S3C-Unnamed_3
Caption: Supplemental Material
Genes (636): ABCC8, ABTB2, ACCS, ACCSL, ACP2, ADM, AGBL2, AHNAK, AKIP1, ALKBH3, ALX4, AMBRA1, AMPD3, ANO3, ANO5, ANO9, AP2A2, APBB1, API5, APIP, APLNR, ARFGAP2, ARFIP2, ARHGAP1, ARL14EP, ART1, ART5, ASCL2, ASCL3, ASRGL1, ATG13, ATL3, B3GAT3, B4GALNT4, BBOX1, BDNF, BEST1, BET1L, BMAL1, BRSK2, BSCL2, BTBD10, BTBD18, C11orf16, C11orf21, C11orf42, C11orf58, C11orf91, C11orf96, C1QTNF4, CALCA, CALCB, CAPRIN1, CARS1, CAT, CAVIN3, CCDC34, CCDC73, CCDC86, CCKBR, CD151, CD44, CD5, CD59, CD6, CD81, CD82, CDHR5, CDKN1C, CELF1, CEND1, CHID1, CHRM1, CHRM4, CHRNA10, CHST1, CIMAP1A, CKAP5, CLP1, CNGA4, CNOT12, CNTF, COMMD9, COPB1, COX8A, CPSF7, CRACR2B, CREB3L1, CRY2, CSKMT, CSNK2A3, CSRP3, CSTF3, CSTPP1, CTNND1, CTR9, CTSD, CYB561A3, CYB5R2, CYP2R1, DAGLA, DBX1, DCDC1, DCHS1, DDB1, DDB2, DEAF1, DENND2B, DENND5A, DEPDC7, DGKZ, DKK3, DNAJC24, DNHD1, DRD4, DTX4, DUSP8, E2F8, EEF1G, EHF, EIF3F, EIF3M, EIF4G2, ELF5, ELP4, EML3, EPS8L2, EXT2, F2, FADS1, FADS2, FADS3, FAM111A, FAM111B, FAM180B, FANCF, FAR1, FBXO3, FEN1, FHIP1B, FIBIN, FJX1, FLRT1, FNBP4, FOLH1, FREY1, FSHB, FTH1, GALNT18, GANAB, GAS2, GATD1, GLYAT, GLYATL1, GLYATL2, GNG3, GTF2H1, HARBI1, HBB, HBD, HBE1, HBG1, HBG2, HIPK3, HNRNPUL2, HPS5, HPX, HRAS, HSD17B12, HTATIP2, IFITM1, IFITM10, IFITM2, IFITM3, IFITM5, IFTAP, IGF2, IGSF22, ILK, IMMP1L, INCENP, INS, INS-IGF2, INSC, INTS5, IPO7, IRAG1, IRF7, KBTBD4, KCNA4, KCNC1, KCNJ11, KCNQ1, KIAA1549L, KIF18A, KRTAP5-1, KRTAP5-2, KRTAP5-3, KRTAP5-4, KRTAP5-5, KRTAP5-6, LARGE2, LDHA, LDHAL6A, LDHC, LDLRAD3, LGALS12, LGR4, LIN7C, LMNTD2, LMO1, LMO2, LPXN, LRP4, LRRC10B, LRRC4C, LRRC55, LRRC56, LRRN4CL, LSP1, LUZP2, LYVE1, MACROD1, MADD, MAPK8IP1, MARK2, MDK, MED19, METTL15, MICAL2, MMP26, MOB2, MPEG1, MPPED2, MRGPRE, MRGPRG, MRGPRX1, MRGPRX2, MRGPRX3, MRGPRX4, MRPL16, MRPL17, MRPL23, MS4A1, MS4A10, MS4A12, MS4A13, MS4A14, MS4A15, MS4A2, MS4A3, MS4A4A, MS4A5, MS4A6A, MS4A6E, MS4A7, MS4A8, MTA2, MTCH2, MUC15, MUC2, MUC5B, MUC6, MYBPC3, MYOD1, MYRF, NAA40, NAP1L4, NAT10, NAV2, NCR3LG1, NDUFS3, NELL1, NLRP10, NLRP14, NLRP6, NR1H3, NRIP3, NUCB2, NUP160, NUP98, NXF1, OLFML1, OOSP2, OR10A2, OR10A3, OR10A4, OR10A5, OR10A6, OR10AG1, OR10Q1, OR10V1, OR10W1, OR1S1, OR1S2, OR2AG1, OR2AG2, OR2D2, OR2D3, OR4A15, OR4A16, OR4A47, OR4A5, OR4B1, OR4C11, OR4C12, OR4C13, OR4C15, OR4C16, OR4C3, OR4C45, OR4C46, OR4C6, OR4D10, OR4D11, OR4D6, OR4D9, OR4P4, OR4S1, OR4S2, OR4X1, OR4X2, OR51A2, OR51A4, OR51A7, OR51B2, OR51B4, OR51B5, OR51B6, OR51D1, OR51E1, OR51E2, OR51F1, OR51F2, OR51G1, OR51G2, OR51I1, OR51I2, OR51L1, OR51M1, OR51Q1, OR51S1, OR51T1, OR51V1, OR52A1, OR52A5, OR52B2, OR52B4, OR52B6, OR52D1, OR52E2, OR52E4, OR52E6, OR52E8, OR52H1, OR52I1, OR52I2, OR52J3, OR52K1, OR52K2, OR52L1, OR52M1, OR52N1, OR52N2, OR52N4, OR52N5, OR52R1, OR52W1, OR56A1, OR56A3, OR56A4, OR56A5, OR56B1, OR56B4, OR5A1, OR5A2, OR5AK2, OR5AN1, OR5AP2, OR5AR1, OR5AS1, OR5B12, OR5B17, OR5B2, OR5B21, OR5B3, OR5D13, OR5D14, OR5D16, OR5D18, OR5F1, OR5I1, OR5J2, OR5L1, OR5L2, OR5M1, OR5M10, OR5M11, OR5M3, OR5M8, OR5M9, OR5P2, OR5P3, OR5T1, OR5T2, OR5T3, OR5W2, OR6A2, OR6Q1, OR8H1, OR8H2, OR8H3, OR8I2, OR8J1, OR8J3, OR8K1, OR8K3, OR8K5, OR8U1, OR8U3, OR8U8, OR9G1, OR9G4, OR9G9, OR9I1, OR9Q1, OR9Q2, OSBP, OSBPL5, OTUB1, OVCH2, P2RX3, PACSIN3, PAMR1, PARVA, PATL1, PAX6, PDE3B, PDHX, PEX16, PGA3, PGA4, PGA5, PGAP2, PGGHG, PHF21A, PHLDA2, PHRF1, PIDD1, PIK3C2A, PKP3, PLAAT2, PLAAT3, PLAAT4, PLAAT5, PLEKHA7, PNPLA2, POLR2G, POLR2L, PPFIBP2, PRDM11, PRG2, PRG3, PRMT3, PRPF19, PRR5L, PRRG4, PSMA1, PSMC3, PSMD13, PTDSS2, PTGDR2, PTH, PTPMT1, PTPN5, PTPRJ, QSER1, RAB3IL1, RAG1, RAG2, RAPSN, RASSF10, RASSF7, RBMXL2, RCN1, RCOR2, RHOG, RIC3, RIC8A, RNF141, RNH1, ROM1, RPL27A, RPLP2, RPS13, RRAS2, RRM1, RRP8, RTN3, RTN4RL2, SAA1, SAA2, SAA2-SAA4, SAA4, SAAL1, SAXO4, SBF2, SCGB1A1, SCGB1C1, SCGB1D1, SCGB1D2, SCGB1D4, SCGB2A1, SCGB2A2, SCT, SCUBE2, SDHAF2, SELENOH, SERGEF, SERPING1, SIGIRR, SIRT3, SLC15A3, SLC17A6, SLC1A2, SLC22A10, SLC22A24, SLC22A25, SLC22A6, SLC22A8, SLC22A9, SLC25A22, SLC35C1, SLC39A13, SLC3A2, SLC43A1, SLC43A3, SLC5A12, SLC67A1, SLC6A5, SMPD1, SMTNL1, SOX6, SPI1, SPINDOC, SPON1, SPTY2D1, SSRP1, STIM1, STK33, STX3, STX5, SVIP, SWAP70, SYT13, SYT7, SYT8, SYT9, TAF10, TAF6L, TALDO1, TCN1, TCP11L1, TEAD1, TH, TIMM10, TIMM10B, TKFC, TMEM109, TMEM132A, TMEM138, TMEM179B, TMEM216, TMEM223, TMEM258, TMEM41B, TMEM80, TMEM86A, TMEM9B, TMX2, TNNI2, TNNT3, TOLLIP, TP53I11, TPH1, TPP1, TRAF6, TRIM21, TRIM22, TRIM3, TRIM34, TRIM44, TRIM48, TRIM5, TRIM51, TRIM6, TRIM6-TRIM34, TRIM64C, TRIM66, TRIM68, TRPM5, TSG101, TSPAN18, TSPAN32, TSPAN4, TSSC4, TTC17, TTC9C, TUB, TUT1, UBE2L6, UBQLN3, UBQLNL, UBXN1, UEVLD, UQCC3, USH1C, USP47, VPS37C, VWCE, WDR74, WEE1, WT1, YPEL4, ZBED5, ZBTB3, ZDHHC13, ZDHHC5, ZFP91, ZFTA, ZNF143, ZNF195, ZNF214, ZNF215, ZNF408, ZP1

Column: supp_mcs.a002386_Supplemental_Tables.xlsx-Table_S3C-Unnamed_6
Caption: Supplemental Material
Genes (6): AGAP1, ARL4C, ASB18, GBX2, SH3BP4, SPP2

Column: supp_mcs.a002386_Supplemental_Tables.xlsx-Table_S3C-Unnamed_7
Caption: Supplemental Material
Genes (316): ABCB10, ACBD3, ACTA1, ACTN2, ADIPOR1, ADORA1, ADSS2, AGT, AIDA, AKT3, ANGEL2, ARF1, ARID4B, ARL8A, ARV1, ASPM, ATF3, ATP2B4, ATP6V1G3, AVPR1B, B3GALNT2, BATF3, BPNT1, BROX, BTG2, C1orf115, C1orf116, C1orf198, C1orf35, C1orf53, C1orf74, C4BPA, C4BPB, CACNA1S, CAMK1G, CAMSAP2, CAPN2, CAPN8, CAPN9, CATSPERE, CCDC185, CCSAP, CD34, CD46, CD55, CDC42BPA, CDK18, CENPF, CEP170, CFHR1, CFHR2, CFHR3, CFHR4, CFHR5, CHI3L1, CHIT1, CHML, CHRM3, CNIH3, CNIH4, CNST, CNTN2, COA6, COG2, COQ8A, COX20, CR1, CR1L, CR2, CRB1, CSRP1, CTSE, CYB5R1, DDX59, DEGS1, DENND1B, DESI2, DISC1, DISP1, DNAH14, DRC8, DSTYK, DTL, DUSP10, DYRK3, EDARADD, EGLN1, EIF2D, ELF3, ELK4, ENAH, EPHX1, EPRS1, ERO1B, ESRRG, ETNK2, EXO1, EXOC8, F13B, FAM177B, FAM89A, FBXO28, FCAMR, FCMR, FH, FLVCR1, FMN2, FMOD, FSAF1, G0S2, GALNT2, GARIN4, GGPS1, GJC2, GNG4, GNPAT, GOLT1A, GPATCH2, GPR137B, GPR25, GPR37L1, GREM2, GUK1, H2AC25, H2BC26, H3-3A, H3-4, HEATR1, HHAT, HHIPL2, HLX, HNRNPU, HSD11B1, IARS2, IBA57, IGFN1, IKBKE, IL10, IL19, IL20, IL24, INAVA, INTS7, IPO9, IRF2BP2, IRF6, ITPKB, JMJD4, KCNH1, KCNK1, KCNK2, KCTD3, KDM5B, KIF14, KIF21B, KIF26B, KISS1, KLHDC8A, KLHL12, KMO, LAD1, LAMB3, LAX1, LBR, LEFTY1, LEFTY2, LEMD1, LGALS8, LGR6, LHX9, LIN9, LMOD1, LPGAT1, LRRN2, LYPLAL1, LYST, MAP10, MAP1LC3C, MAPKAPK2, MARK1, MDM4, MIA3, MIXL1, MRPL55, MTR, MYBPH, MYOG, NAV1, NEK2, NEK7, NENF, NFASC, NID1, NR5A2, NSL1, NTPCR, NUAK2, NUCKS1, NUP133, NVL, OBSCN, OPN3, OPTC, PACC1, PARP1, PCNX2, PFKFB2, PGBD5, PHLDA3, PIGR, PIK3C2B, PKP1, PLD5, PLEKHA6, PLXNA2, PM20D1, PPFIA4, PPP1R12B, PPP1R15B, PPP2R5A, PRELP, PROX1, PRSS38, PSEN2, PTPN14, PTPN7, PTPRC, PYCR2, RAB29, RAB3GAP2, RAB4A, RABIF, RASSF5, RBBP5, RBM34, RCOR3, RD3, REN, RGS7, RHEX, RHOU, RNF187, RNPEP, RPS6KC1, RRP15, RUMY1, RYR2, SDCCAG8, SDE2, SERTAD4, SHISA4, SIPA1L2, SLC26A9, SLC30A1, SLC30A10, SLC35F3, SLC41A1, SLC45A3, SLC60A1, SMYD2, SMYD3, SNAP47, SNRPE, SOX13, SPATA17, SPATA45, SPMIP3, SPRTN, SRGAP2, SRP9, STUM, SUSD4, SYT14, SYT2, TAF1A, TAF5L, TARBP1, TATDN3, TBCE, TFB2M, TGFB2, TIMM17A, TLR5, TMCC2, TMEM183A, TMEM63A, TMEM81, TMEM9, TNNI1, TNNT2, TOMM20, TP53BP2, TRAF3IP3, TRAF5, TRIM11, TRIM17, TRIM67, TSNAX, TTC13, UBE2T, URB2, USH2A, UTP25, VASH2, WDR26, WDR64, WNT3A, WNT9A, YOD1, ZBED6, ZBTB18, ZBTB41, ZC3H11A, ZNF281, ZNF678, ZP4

Column: supp_mcs.a002386_Supplemental_Tables.xlsx-Table_S3C-Unnamed_8
Caption: Supplemental Material
Genes (254): AADAC, AADACL2, ABCC5, ABCF3, ACAP2, ACTL6A, ACTRT3, ADIPOQ, AGTR1, AHSG, ALG3, ANKUB1, AP2M1, APOD, ARHGEF26, ARL14, ATP11B, ATP13A3, ATP13A4, ATP13A5, B3GALNT1, B3GNT5, BCHE, BCL6, BDH1, C3orf70, C3orf80, CAMK2N2, CCDC39, CCDC50, CCNL1, CEP19, CHRD, CLCN2, CLDN1, CLDN11, CLDN16, CLRN1, COMMD2, CP, CPA3, CPB1, CPN2, CRYGS, DCUN1D1, DGKG, DHX36, DLG1, DNAJB11, DNAJC19, DRC9, DVL3, DYNLT2B, ECE2, ECT2, EHHADH, EIF2A, EIF2B5, EIF4A2, EIF4G1, EIF5A2, EPHB3, ERICH6, ETV5, FAM131A, FAM43A, FBXO45, FETUB, FGF12, FNDC3B, FXR1, FYTTD1, GFM1, GHSR, GMNC, GMPS, GNB4, GOLIM4, GP5, GPR149, GPR160, GPR171, GPR87, GYG1, HES1, HLTF, HPS3, HRG, HTR3C, HTR3D, HTR3E, IFT80, IGF2BP2, IGSF10, IL12A, IL1RAP, IQCJ, IQCJ-SCHIP1, KCNAB1, KCNMB2, KCNMB3, KLHL24, KLHL6, KNG1, KPNA4, LAMP3, LEKR1, LIPH, LMLN, LPP, LRCH3, LRRC15, LRRC31, LRRC34, LRRIQ4, LSG1, LXN, MAGEF1, MAP3K13, MAP6D1, MASP1, MB21D2, MBNL1, MCCC1, MCF2L2, MECOM, MED12L, MELTF, MFN1, MFSD1, MISO1, MLF1, MME, MRPL47, MUC20, MUC4, MYNN, NAALADL2, NCBP2, NCEH1, NDUFB5, NLGN1, NMD3, NRROS, OPA1, OSTN, OTOL1, P2RY1, P2RY12, P2RY13, P2RY14, P3H2, PAK2, PARL, PCYT1A, PDCD10, PEX5L, PFN2, PHC3, PIGX, PIGZ, PIK3CA, PLAAT1, PLCH1, PLD1, PLSCR1, PLSCR2, PLSCR5, POLR2H, PPM1L, PPP1R2, PRKCI, PSMD2, PTX3, PYDC2, RAP2B, RARRES1, RFC4, RNF13, RNF168, RPL22L1, RPL35A, RPL39L, RSRC1, RTP1, RTP2, RTP4, RUBCN, SAMD7, SCHIP1, SEC62, SELENOT, SENP2, SENP5, SERP1, SERPINI1, SERPINI2, SHOX2, SI, SIAH2, SKIL, SLC2A2, SLC33A1, SLC51A, SLC7A14, SLITRK3, SMC4, SMCO1, SOX2, SPATA16, SPTSSB, SSR3, SST, ST6GAL1, SUCNR1, TBCCD1, TBL1XR1, TFRC, THPO, TIPARP, TM4SF1, TM4SF18, TM4SF19, TM4SF4, TMEM207, TMEM212, TMEM41A, TMEM44, TNFSF10, TNIK, TNK2, TP63, TPRG1, TRA2B, TRIM59, TSC22D2, TTC14, UBXN7, USP13, UTS2B, VEPH1, VPS8, VWA5B2, WDR49, WDR53, WWTR1, XXYLT1, YEATS2, ZBBX, ZDHHC19, ZIC1, ZIC4, ZMAT3, ZNF639

Column: supp_mcs.a002386_Supplemental_Tables.xlsx-Table_S3C-Unnamed_9
Caption: Supplemental Material
Genes (12): CDK2AP1, DDX55, EIF2B1, GTF2H3, KMT5A, MPHOSPH9, MTRFR, RILPL1, RILPL2, SBNO1, SNRNP35, TMED2

Column: supp_mcs.a002386_Supplemental_Tables.xlsx-Table_S3C-Unnamed_11
Caption: Supplemental Material
Genes (417): AARSD1, AATF, ABHD15, ACACA, ACBD4, ACLY, ADAM11, ADAP2, ALDOC, ANKRD13B, AOC2, AOC3, AP2B1, ARHGAP23, ARHGAP27, ARL17A, ARL17B, ARL4D, ARL5C, ASB16, ASIC2, ATAD5, ATP6V0A1, ATXN7L3, BECN1, BLMH, BLTP2, BRCA1, C17orf75, C17orf78, C1QL1, CACNB1, CASC3, CAVIN1, CBX1, CCDC43, CCL1, CCL11, CCL13, CCL14, CCL15, CCL16, CCL18, CCL2, CCL23, CCL3, CCL3L1, CCL3L3, CCL4, CCL4L1, CCL4L2, CCL5, CCL7, CCL8, CCR10, CCR7, CCT6B, CD300LG, CDC27, CDC6, CDK12, CDK5R1, CDK5RAP3, CFAP97D1, CISD3, CNP, CNTD1, CNTNAP1, COA3, COASY, COPRS, COPZ2, CORO6, CPD, CRHR1, CRLF3, CRYBA1, CSF3, CWC25, DBF4B, DCAKD, DDX52, DHRS11, DHRS13, DHX58, DHX8, DNAAF19, DNAJC7, DUSP14, DUSP3, EFCAB13, EFCAB5, EFTUD2, EIF1, EPOP, ERAL1, ERBB2, ETV4, EVI2A, EVI2B, EZH1, FAM171A2, FAM222B, FBXL20, FBXO47, FKBP10, FLOT2, FMNL1, FNDC8, FOXN1, FZD2, G6PC1, G6PC3, GAS2L2, GAST, GFAP, GGNBP2, GHDC, GIT1, GJC1, GJD3, GOSR1, GOSR2, GPATCH8, GPR179, GRB7, GRN, GSDMA, GSDMB, HAP1, HCRT, HDAC5, HEATR9, HEXIM1, HEXIM2, HIGD1B, HNF1B, HOXB1, HOXB13, HOXB2, HOXB3, HOXB4, HOXB5, HOXB6, HOXB7, HOXB8, HOXB9, HROB, HSD17B1, HSPB9, IFI35, IFT20, IGFBP4, IKZF3, ITGA2B, ITGB3, JUP, KANSL1, KAT2A, KCNH4, KCNJ12, KCNJ18, KIF18B, KLHL10, KLHL11, KPNB1, KRT10, KRT12, KRT13, KRT14, KRT15, KRT16, KRT17, KRT19, KRT20, KRT222, KRT23, KRT24, KRT25, KRT26, KRT27, KRT28, KRT31, KRT32, KRT33A, KRT33B, KRT34, KRT35, KRT36, KRT37, KRT38, KRT39, KRT40, KRT9, KRTAP1-1, KRTAP1-3, KRTAP1-5, KRTAP16-1, KRTAP17-1, KRTAP2-1, KRTAP2-2, KRTAP2-4, KRTAP3-1, KRTAP3-2, KRTAP3-3, KRTAP4-1, KRTAP4-11, KRTAP4-12, KRTAP4-2, KRTAP4-3, KRTAP4-4, KRTAP4-5, KRTAP4-6, KRTAP4-7, KRTAP4-8, KRTAP4-9, KRTAP9-1, KRTAP9-2, KRTAP9-3, KRTAP9-4, KRTAP9-8, KRTAP9-9, KSR1, LASP1, LGALS9, LHX1, LIG3, LRRC37A, LRRC37A2, LRRC37B, LRRC3C, LRRC46, LSM12, LYRM9, LYZL6, MAP2K3, MAP3K14, MAPT, MED1, MED24, MEIOC, MEOX1, MIEN1, MLLT6, MLX, MMP28, MPP2, MPP3, MRM1, MRPL10, MRPL45, MSL1, MYL4, MYO18A, MYO19, MYO1D, NAGLU, NAGS, NBR1, NEK8, NEUROD2, NF1, NFE2L1, NKIRAS2, NLE1, NLK, NMT1, NOS2, NPEPPS, NR1D1, NSF, NSRP1, NT5C3B, NUFIP2, ODAD4, OMG, ORMDL3, OSBPL7, P3H4, PCGF2, PEX12, PGAP3, PGBDF, PHF12, PIGS, PIGW, PIP4K2B, PIPOX, PLCD3, PLEKHH3, PLEKHM1, PLXDC1, PNMT, PNPO, POLDIP2, PPP1R1B, PPY, PRAC1, PRAC2, PROCA1, PRR15L, PSMB3, PSMC3IP, PSMD11, PSMD3, PSME3, PYY, RAB11FIP4, RAB34, RAB5C, RAD51D, RAMP2, RAPGEFL1, RARA, RASL10B, RDM1, RETREG3, RFFL, RHBDL3, RHOT1, RND2, RNF135, RPL19, RPL23, RPL23A, RPL27, RPRML, RSKR, RUNDC1, RUNDC3A, SARM1, SCRN2, SDF2, SEBOX, SEZ6, SKAP1, SLC13A2, SLC25A39, SLC35G3, SLC46A1, SLC4A1, SLC6A4, SLFN11, SLFN12, SLFN12L, SLFN13, SLFN14, SLFN5, SMARCE1, SNX11, SOCS7, SOST, SP2, SP6, SPACA3, SPAG5, SPATA32, SPMAP1, SPPL2C, SRCIN1, SSH2, STAC2, STARD3, STAT3, STAT5A, STAT5B, STH, SUPT6H, SUZ12, SYNRG, TADA2A, TAF15, TAOK1, TBC1D3, TBC1D3B, TBC1D3C, TBC1D3F, TBC1D3G, TBC1D3H, TBKBP1, TBX21, TCAP, TEFM, THRA, TLCD1, TMEM101, TMEM106A, TMEM132E, TMEM97, TMEM98, TMIGD1, TMUB2, TNFAIP1, TNS4, TOP2A, TP53I13, TRAF4, TUBG1, TUBG2, UBTF, UNC119, UNC45B, UTP6, VAT1, VMA12, VPS25, VTN, WIPF2, WNK4, WNT3, WNT9B, WSB1, ZNF207, ZNF385C, ZNF830, ZNHIT3, ZPBP2

Column: supp_mcs.a002386_Supplemental_Tables.xlsx-Table_S3C-Unnamed_12
Caption: Supplemental Material
Genes (32): AGXT, ANKMY1, ANO7, AQP12A, AQP12B, ATG4B, BOK, CAPN10, COPS9, D2HGDH, DTYMK, DUSP28, FARP2, GAL3ST2, GPC1, GPR35, HDLBP, ING5, KIF1A, MAB21L4, MTERF4, NEU4, OR6B3, OTOS, PASK, PDCD1, PPP1R7, PRR21, RNPEPL1, SNED1, STK25, THAP4

Column: supp_mcs.a002386_Supplemental_Tables.xlsx-Table_S3C-Unnamed_13
Caption: Supplemental Material
Genes (14): BRD9, CEP72, CLPTM1L, EXOC3, NKD2, SLC12A7, SLC6A18, SLC6A19, SLC6A3, SLC9A3, TERT, TPPP, TRIP13, ZDHHC11

Column: supp_mcs.a002386_Supplemental_Tables.xlsx-Table_S3C-Unnamed_14
Caption: Supplemental Material
Genes (14): ADAP1, CHLSN, COX19, CYP2W1, DNAAF5, FAM20C, GET4, GPER1, GPR146, PDGFA, PRKAR1B, SUN1, UNCX, ZFAND2A

Column: supp_mcs.a002386_Supplemental_Tables.xlsx-Table_S3C-Unnamed_16
Caption: Supplemental Material
Genes (109): ABLIM2, ACOX3, ADD1, ADRA2C, AFAP1, ASPNAT, ATP5ME, BLOC1S4, BOD1L1, BST1, C1QTNF7, CC2D2A, CD38, CFAP184, CLNK, CPEB2, CPLX1, CPZ, CRMP1, CTBP1, CYTL1, DEFB131A, DGKQ, DOK7, DRD5, EVC, EVC2, FAM193A, FAM53A, FBXL5, FGFBP1, FGFBP2, FGFR3, FGFRL1, GAK, GPR78, GRK4, GRPEL1, HAUS3, HGFAC, HMX1, HS3ST1, HTRA3, HTT, IDUA, JAKMIP1, KIAA0232, LETM1, LRPAP1, LYAR, MAEA, MAN2B2, MRFAP1, MRFAP1L1, MSANTD1, MSX1, MXD4, MYL5, NELFA, NICOL1, NKX3-2, NOP14, NSD2, NSG1, OTOP1, PCGF3, PDE6B, PIGG, POLN, PPP2R2C, PSAPL1, RAB28, RGS12, RNF212, RNF4, S100P, SH3BP2, SH3TC1, SLBP, SLC26A1, SLC2A9, SLC49A3, SLC75A1, SORCS2, SPON2, STK32B, STX18, TACC3, TADA2B, TBC1D14, TMEM128, TMEM129, TMEM175, TNIP2, TRMT44, USP17L2, USP17L5, UVSSA, WDR1, WFS1, ZBED11, ZBTB49, ZFYVE28, ZNF141, ZNF518B, ZNF595, ZNF718, ZNF721, ZNF732

Column: supp_mcs.a002386_Supplemental_Tables.xlsx-Table_S3C-Unnamed_20
Caption: Supplemental Material
Genes (437): AAGAB, ABHD17C, ACSBG1, ACTC1, ADAM10, ADAMTS7, ADPGK, AFG2B, ALDH1A2, ANKDD1A, ANKRD34C, ANKRD63, ANP32A, ANXA2, AP4E1, APBA2, APH1B, AQP9, AQR, ARHGAP11A, ARHGAP11B, ARID3B, ARIH1, ARNT2, ARPP19, ATOSA, ATP10A, ATP8B4, AVEN, B2M, BAHD1, BBS4, BCL2A1, BCL2L10, BLOC1S6, BMF, BNIP2, BUB1B, C15orf61, C15orf62, C2CD4A, C2CD4B, CA12, CALML4, CAPN3, CATSPER2, CCDC32, CCDC33, CCDC9B, CCNB2, CCNDBP1, CCPG1, CD276, CDAN1, CDIN1, CELF6, CEMIP, CEP152, CFAP161, CGNL1, CHAC1, CHRFAM7A, CHRM5, CHRNA3, CHRNA5, CHRNA7, CHRNB4, CHST14, CIAO2A, CIB2, CILP, CIMAP1C, CKMT1A, CKMT1B, CLK3, CLN6, CLPX, COMMD4, COPS2, CORO2B, COX5A, COXFA4L3, CPLX3, CRABP1, CSK, CSNK1G1, CSPG4, CTDSPL2, CTSH, CTXN2, CYFIP1, CYP11A1, CYP19A1, CYP1A1, CYP1A2, DAPK2, DENND4A, DIS3L, DISP2, DLL4, DMXL2, DNAAF4, DNAJA4, DNAJC17, DPH6, DPP8, DTWD1, DUOX1, DUOX2, DUOXA1, DUOXA2, DUT, EDC3, EHD4, EID1, EIF2AK4, EIF3J, ELL3, EMC4, EMC7, ENTREP2, EPB42, ETFA, EXD1, FAH, FAM219B, FAM227B, FAM81A, FAN1, FBN1, FBXL22, FBXO22, FEM1B, FGF7, FMN1, FOXB1, FRMD5, FSIP1, GABPB1, GABRA5, GABRB3, GABRG3, GALK2, GANC, GATM, GCHFR, GCNT3, GCOM1, GJD2, GLCE, GLDN, GNB5, GOLGA6A, GOLGA6B, GOLGA6C, GOLGA6D, GOLGA6L1, GOLGA6L6, GOLGA8A, GOLGA8B, GOLGA8F, GOLGA8G, GOLM2, GPR176, GRAMD2A, GREM1, GTF2A2, HACD3, HAUS2, HCN4, HDC, HERC1, HERC2, HEXA, HIGD2B, HMG20A, HYKK, HYPK, ICE2, IDH3A, IGDCC3, IGDCC4, IMP3, INO80, INSYN1, INTS14, IQCH, IREB2, ISL2, ISLR, ISLR2, ITGA11, ITPKA, IVD, JMJD7, JMJD7-PLA2G4B, KATNBL1, KBTBD13, KIF23, KLF13, KNL1, KNSTRN, LACTB, LARP6, LCMT2, LCTL, LDHAL6B, LEO1, LINGO1, LIPC, LMAN1L, LOXL1, LPCAT4, LRRC49, LRRC57, LTK, LYSMD2, MAGEL2, MAN2C1, MAP1A, MAP2K1, MAP2K5, MAPDA, MAPK6, MAPKBP1, MEGF11, MEIS2, MESD, MFAP1, MGA, MINAR1, MINDY2, MKRN3, MNS1, MORF4L1, MPI, MTFMT, MTHFS, MTMR10, MYEF2, MYO1E, MYO5A, MYO5C, MYO9A, MYZAP, NDN, NDUFAF1, NEDD4, NEIL1, NEO1, NIPA1, NIPA2, NOP10, NOX5, NPAP1, NPTN, NR2E3, NRG4, NSMCE3, NUSAP1, NUTM1, OAZ2, OCA2, OIP5, ONECUT1, OR4M2, OR4N4, OTUD7A, PAK6, PAQR5, PARP16, PARP6, PATL2, PCLAF, PDCD7, PDIA3, PEAK1, PGBD4, PHGR1, PIAS1, PIF1, PIGB, PKM, PLA2G4B, PLA2G4D, PLA2G4E, PLA2G4F, PLCB2, PLEKHO2, PML, POLR2M, POTEB, PPCDC, PPIB, PPIP5K1, PPP1R14D, PRMT2IP, PRTG, PSMA4, PSTPIP1, PTPN9, PYGO1, RAB11A, RAB27A, RAB8B, RAD51, RASGRF1, RASGRP1, RASL12, RBPMS2, RCN2, REC114, RFX7, RHOV, RMDN3, RNF111, RORA, RPAP1, RPL4, RPLP1, RPP25, RPS27L, RPUSD2, RSL24D1, RTF1, RYR3, SCAMP2, SCAMP5, SCAPER, SCG3, SCG5, SECISBP2L, SEMA6D, SEMA7A, SENP8, SERF2, SERINC4, SH2D7, SHC4, SHF, SIN3A, SKIC8, SKOR1, SLC12A1, SLC12A6, SLC24A1, SLC24A5, SLC27A2, SLC28A2, SLC30A4, SLC51B, SLTM, SMAD3, SMAD6, SNAP23, SNAPC5, SNRPN, SNUPN, SNURF, SNX1, SNX22, SNX33, SORD, SPESP1, SPG11, SPG21, SPINT1, SPPL2A, SPRED1, SPTBN5, SQOR, SRP14, ST20-MTHFS, STARD9, STOML1, STRA6, STRC, TBC1D21, TBC1D2B, TCF12, TERB2, TEX9, TGM5, TGM7, THAP10, THBS1, THSD4, TIPE3, TIPIN, TJP1, TLE3, TLN2, TLNRD1, TMCO5A, TMED3, TMEM202, TMEM266, TMEM62, TMEM87A, TMOD2, TMOD3, TP53BP1, TPM1, TRIM69, TRIP4, TRPM1, TRPM7, TSLIG3B, TSPAN3, TTBK2, TUBGCP4, TUBGCP5, TYRO3, UACA, UBAP1L, UBE2Q2, UBE3A, UBL7, UBR1, ULK3, UNC13C, USP3, USP50, USP8, VPS13C, VPS18, VPS39, WDR72, WDR76, ZFAND6, ZFYVE19, ZNF106, ZNF280D, ZNF609, ZNF770, ZSCAN29, ZWILCH

Column: supp_mcs.a002386_Supplemental_Tables.xlsx-Table_S3C-Unnamed_22
Caption: Supplemental Material
Genes (62): ABHD16B, ADRM1, ARFGAP1, ARFRP1, BHLHE23, BIRC7, C20orf204, CABLES2, CDH4, CHRNA4, COL20A1, COL9A3, DIDO1, DNAJC5, EEF1A2, FNDC11, GATA5, GID8, GMEB2, HELZ2, HRH3, KCNQ2, LAMA5, LIME1, LKAAEAR1, LSM14B, MRGBP, MTG2, MYT1, NKAIN4, NPBWR2, NTSR1, OGFR, OPRL1, OSBPL2, PCMTD2, PPDPF, PRPF6, PSMA7, PTK6, RBBP8NL, RGS19, RPS21, RTEL1, SAMD10, SLC17A9, SLC2A4RG, SLCO4A1, SOX18, SRMS, SS18L1, STMN3, TAF4, TCEA2, TCFL5, TNFRSF6B, TPD52L2, UCKL1, YTHDF1, ZBTB46, ZGPAT, ZNF512B
